Gene lists read by software from the paper's tables and supplementary files (Rummagene). Names were converted to human gene symbols, whatever the organism studied; row order is not kept.

Genes (221): ARID3A, ARNT, ARNT2, ATF1, ATF2, ATF3, ATF6, ATF6B, ATOH8, BACH1, BACH2, BATF3, BCL11A, BCLAF1, BDP1, BHLHE40, BRCA1, BRF1, BRF2, CBFB, CEBPB, CEBPD, CEBPG, CHD1, CHD2, CPSF4, CREB1, CREB3, CREB3L1, CREB3L2, CREB5, CREBL2, CREM, CTCF, DBP, DEAF1, DLX2, E2F1, E2F2, E2F3, E2F4, E2F5, E2F6, EGR1, EGR2, EGR3, ELF2, ELF4, ELK1, ELK3, ELK4, EP300, ESRRA, ETS1, ETV1, ETV2, ETV3, ETV4, ETV6, EZH2, FLI1, FOS, FOSB, FOSL1, FOSL2, FOXA1, FOXC1, FOXC2, FOXF2, FOXJ1, FOXN2, FOXN3, FOXO1, FOXO3, FOXO4, FOXP2, GABPA, GABPB1, GATA2, GATA3, GLI2, GLIS3, GMEB1, GTF2B, GTF2F1, GTF2IRD1, HCFC1, HDAC2, HES1, HEY1, HIC1, HMGA1, HOXA3, HOXB2, HOXB7, HSF1, IKZF2, IRF1, IRF3, JDP2, JUN, JUNB, JUND, KDM5A, KDM5B, KLF10, KLF11, KLF3, KLF4, KLF5, KLF6, KLF9, MAFF, MAFG, MAFK, MAX, MAZ, MEF2A, MEF2D, MLX, MNT, MSX1, MXI1, MYBL2, MYC, NFE2L1, NFE2L2, NFE2L3, NFIC, NFIL3, NFKB1, NFYA, NPDC1, NR2C1, NR2C2, NR2F2, NR2F6, NR3C1, PAX8, PBX3, PHF8, PKNOX1, PLAG1, PML, POLR2A, POLR3G, POU2F2, PPARA, PPARD, PPARG, RAD21, RARB, RARG, RBBP5, RBPJ, RCOR1, REL, RELA, RELB, REST, RORA, RUNX1, SAP30, SETDB1, SIN3A, SIX1, SIX3, SIX4, SIX5, SMARCA4, SNAI1, SOX11, SOX15, SOX2, SOX5, SOX6, SP1, SP2, SP3, SP4, SREBF1, SREBF2, SRF, STAT1, STAT2, STAT3, STAT5B, SUZ12, TAF1, TAF7, TBP, TCF12, TCF3, TCF7, TEAD4, TEF, TFAP2A, TFDP1, TGIF1, TGIF2, THRA, TLX2, TRIM28, UBTF, UQCRB, USF1, WT1, XBP1, XRCC4, YY1, ZBTB33, ZBTB7A, ZBTB7B, ZEB1, ZMIZ1, ZNF143, ZNF263, ZNF281, ZNF35, ZNF467, ZNF526
Column: 41586_2023_5794_MOESM23_ESM.xlsx-EDFig_8h-regulon_gene

Paper: PMC10060163
